Paper: PMC11868092 (part 1 of 3)
Gene lists read by software from the paper's tables and supplementary files (Rummagene). Names were converted to human gene symbols, whatever the organism studied; row order is not kept.

Column: DataSheet1.docx-0-Marker
Genes (10): CD8A, CD28, CXCR5, KLRG1, B3GAT1, IL7R, CD4, CCR7, CCR6, CXCR3

Column: DataSheet2.xlsx-Module_1-gene_short_name
Genes (1332): TMEM141, SUPT4H1, FIBP, HOPX, PPP1CA, PCNA, TMEM203, CSNK2B, ING2, NINJ2, UBE2D1, POLA2, RABIF, PIGBOS1, MAPKAPK3, MARCHF2, REXO2, CORO1B, ATP6V1F, NUDT1, CENPW, MTFR1, PFDN4, MYL6B, DYNC2I2, DDA1, BUD23, DNAJC15, CFAP298, ELOB, WARS1, DSTN, RNF181, EEF1E1, MDH1, HDAC1, OSTC, ADH5, SRP72, TPGS2, PSMB8, HRAS, ARL6IP4, SIT1, DPM2, AIP, METTL5, ETFB, SDHAF3, CEP55, HMOX2, MGST3, ATP5PD, SHMT1, APIP, OXCT1, TMEM230, CLIC1, PARL, SUCLG1, COX6C, PAIP1, POP5, RFXANK, PDCD2L, MED10, FAM32A, PLAAT4, SNU13, HPF1, SNRPA, SHMT2, HACL2, PARK7, CCND3, EID1, R3HCC1, PPP2R3C, ARPC4, SSRP1, RWDD1, MT1E, POLR2K, HIGD2A, PRMT1, S100A10, PPP1R14B, CYSTM1, RWDD2B, PTGES3, ENDOG, PSENEN, BABAM2, SLC25A11, NOB1, CORO1C, POLD4, GBP1, SPAG7, MMADHC, NEIL3, CALM1, PSMC5, GLRX5, ZNRF1, SETDB2, PRPF39, S100A11, THAP4, STUB1, HLA-DRA, TM7SF2, POLR2G, EBNA1BP2, METTL9, PPP1R18, NDUFV1, DBI, PTRHD1, H2AZ2, GABPA, ASPM, BIN1, TRAPPC5, RALY, CIDEB, SFT2D1, NDUFAF4, NCAPG2, LCK, THYN1, COQ5, ATP5MC2, HACD4, UBE2T, MESD, SSNA1, BFAR, UQCC5, SNRPG, SH3BGRL3, BLOC1S4, CRAT, GABARAPL2, ITGAE, GGCT, RAC2, PRDX4, DNAAF2, SRM, TRAPPC2L, SUB1, BORCS6, CHMP2A, FOXB1, MPLKIP, APOBEC3H, PLIN2, CHAC2, APOBEC3G, ERH, EIF6, UQCRFS1, PSMA5, MTLN, PARP1, H3-3A, RAP1A, ARFRP1, CORO1A, PKMYT1, PTMS, RUVBL1, ECI1, DNAJC8, MEAF6, NDUFA12, ETFA, GNAI2, TUSC2, NDUFA11, IFT27, GDE1, TIPRL, GADD45GIP1, HIGD1A, B2M, CDC20, PDXP, IDH3B, YWHAE, TXNDC17, RAD51C, STOML2, MBD2, FAM228B, HLA-DQA1, PFDN2, SLC25A5, VDAC3, CENPU, PSMC3, NDUFS6, DGCR6L, MAP3K13, BCL7C, BCL2L12, MYL12B, DYNLT2B, SEPTIN11, RPIA, BAX, CDT1, PPP6C, CETN2, TAX1BP3, TAGLN2, NDUFS7, LRRCC1, UQCRQ, MAZ, MRM3, MCRIP1, MAPKAP1, PSMD7, GTF2A2, DEDD2, MARCKSL1, TIGIT, ACADS, CDKN3, NUDC, AKR7A2, TBC1D7, TRMT112, TMSB10, CD37, RMI2, RAP1GDS1, PELO, NT5C, NABP2, EXOSC1, HMGN2, ICMT, PAQR4, NDUFB6, SGO2, SNX6, PSMD4, RBCK1, SNRPC, RBX1, RGS19, RGL4, PDCD5, REX1BD, TIMM17B, PHF19, SLIRP, EIF5A, ATG3, SNRPD3, ABHD14B, PLSCR3, S100A4, GAR1, PHB1, PPIA, NDUFB11, AGTRAP, FMC1, HDDC2, SRP19, ZRANB3, POP7, TRAPPC4, NDUFS5, ATP5PO, MYBL2, CCT3, NUDT2, COMMD1, FKBP1A, SMCO4, PAM16, HMGB3, MAGOH, TXNL1, ZMAT2, CARD16, DYNLL1, VCF2, KRT10, CDK4, IFI27L2, CLPTM1L, GDI2, SNRPB2, NASP, KDELR2, PGAP2, SELENOF, SLC25A10, SLU7, ABHD14A, TIMM8B, NPC2, CISD2, GPR35, UBL4A, DRG1, TESC, FDX1, MAP2K2, AIMP2, NMRK1, TPGS1, MAF1, CDKN2C, FBRSL1, PSMB7, SLX9, RNF7, PIN1, TPRKB, IFI6, BLVRB, TMED3, BRF2, LGALS9, RMDN1, AATF, LMAN2, JPT1, PNKD, NDUFS3, DBNDD2, PFDN1, ITGB1BP1, CWC15, MTCH2, NUDT21, TNFSF12, LDHA, PEX16, MYL12A, MKI67, NUDT22, RANBP1, FAM89B, ATP5ME, H2AZ1, WDR46, TUFM, FTL, CACNA2D4, GLO1, JTB, BTBD6, GTF2H5, NELFE, TMEM14B, ZNF853, LYPD2, PSMC2, PDCL3, GAPDH, LSM7, STRN, SRP9, TMEM11, PITHD1, SKA2, CZIB, BRI3BP, APEH, FAM50A, ATP5MG, MZT2B, UROS, SNRPB, GCSH, GNG5, POLD2, MCUR1, GPKOW, FLYWCH2, RAB9A, KEAP1, ZNRD2, NCAPD3, MT1F, NT5DC2, TMEM219, PMVK, NUDT8, ZNF749, HMGB1, PTPMT1, TOMM6, CCDC34, AP1S1, PREB, ACOT7, CISD1, PPP1CC, BATF, AP2M1, ZNF428, RNASET2, ATP5MF, NAXE, TFPT, CHRNB1, SLC27A2, NDUFB1, STX8, COPS3, ACP5, RRAGA, AURKB, COPS9, ITPA, FAIM, COXFA4, WASHC3, CDCA3, ATP6V0B, RAMAC, LLPH, CHEK1, SCP2, ISG15, MCM3, COX14, OSTF1, ACOT8, PARVB, PET100, COX7B, GPR108, DECR1, ZBTB14, TMEM106C, VPS29, TRAPPC1, CFDP1, DPH2, UBA1, SRP14, AP2S1, ERCC1, PSME2, IKZF2, HMGCL, IER3IP1, PIN4, TROAP, YIF1B, ANKRD39, TMEM182, GUK1, DCTN2, TOMM22, MPC1, CALM3, DNAL4, PSMB1, UQCC3, ZDHHC12, SAC3D1, OAS2, PRELID1, KLHDC3, EVA1B, TMEM208, GMFG, TMEM70, CHCHD5, NAA38, INO80C, SAE1, ERP29, AGPAT1, POLD3, CENPM, AK2, CYC1, UNC50, EBPL, SP110, DNAJC28, ATP5F1C, RABGGTA, NCOR2, MAPK13, SMAP1, SDF2L1, CDCA7, UBB, ANXA1, RPA2, FDFT1, RRM2, LAMTOR1, UBE2C, STMP1, YBX1, HINT2, CLSPN, TMEM126A, SSR2, GRPEL1, PTMA, XRCC6, CIAO2B, RABAC1, PRDX3, SQOR, NDUFB5, SS18L2, PGLS, IDH2, THEM6, AKR1A1, ACTR3, ELOC, TSFM, CRYGS, CD8B, DUT, ATP5F1B, H2AC25, COX20, BCKDHA, TPX2, SIGMAR1, OAZ1, UBE2M, HSPBP1, CNPY2, PRR13, SNRPD1, AURKAIP1, FAM174C, DCAF7, PCLAF, UQCC2, COPZ1, WAS, AREL1, DCXR, PGRMC1, ATP5PF, HMGN1, TMEM50A, ZUP1, ERG28, RAB5C, CDC123, CIB1, ANAPC15, ARPC1B, NDUFV2, PDZD11, PCMT1, POLR2F, HSP90AB1, IFI27, BLVRA, CCT5, SUMO3, VTI1B, ATOX1, SNX3, NDUFB10, TRUB1, EIF3K, COX7A2, RPA3, H4C3, DYNLRB1, LIMS1, PSMA7, CCDC28B, NENF, HIKESHI, TNFSF10, LRR1, CCNA2, NDUFAB1, ZNF771, PDAP1, TOR3A, YIF1A, DEK, SMS, HCST, TMEM160, OCIAD2, BUB1B, MIEN1, METTL26, TBCB, NOL10, KATNA1, WDR18, COA4, TEN1, PSMA1, TWF2, IFITM1, GLRX3, HCFC1R1, SLC43A3, PRSS36, PGK1, PSMD13, NDUFA2, COASY, PDCD10, ORMDL2, DGUOK, SCAND1, VSIR, HSPA8, SF3B6, TMEM167A, NSMCE1, PRR19, NME2, TSR3, VKORC1, NDUFAF3, CIRBP, CD70, TMEM258, MOB4, ZCRB1, CCDC22, SET, BID, SNRNP25, C1D, BST2, ELP5, ANXA2, UBXN1, NMRAL1, IDH3G, KIF11, NDUFB9, VDAC2, UQCR11, PPP4C, RBIS, OCEL1, SEM1, SLC25A33, IFT25, SNAP47, CENPX, GSTP1, BLMH, POP4, KNL1, PA2G4, MEA1, UQCRH, DCTN3, MCM2, SPCS1, GHITM, GALK1, COX16, MICOS13, NDUFA7, MELK, PMM1, NDUFS8, GLIPR2, DHRS4, MSRB1, SNRPF, CDK5, POLE3, PSMG3, PSMA4, UTP11, PSMB10, EIF4EBP1, TBPL1, UBE2V1, RPP25L, RAB11A, MZT1, ACOT13, CKS1B, DUS4L, ANP32E, DRG2, EEF1A2, LSM4, UBE2W, HMGB2, PIGX, FKBP3, TIMMDC1, PSMA3, ADRM1, FBXL15, TXN2, COA3, CDCA5, CKLF, ARL2BP, COX17, ATP5IF1, MAGOHB, PSMB2, LRRC57, TOMM5, GTF2H3, THADA, HNRNPR, MZT2A, ISCU, RSL24D1, SNRPD2, CLTA, AHSA1, PSMA2, CCDC126, VPS28, ZNHIT1, MND1, LAMTOR5, ATP5F1A, EXOSC8, NXT2, YWHAQ, H4C1, CUTA, SERPINB1, TMEM35B, AGPAT2, TP53RK, MPDU1, UBE2V2, COPS6, EIF3G, DRAP1, SNF8, ALOX5AP, MRM1, LIME1, PSMB4, FBXW9, EDF1, CD52, ACTB, PRDX1, IFITM3, CDC26, SVBP, RWDD3, EAPP, TRIR, RER1, SPDL1, GSTM4, SAMM50, TMSB4X, COX6B1, COMT, RHOA, TMEM205, NAA20, SUMO1, FUNDC2, ATP5F1D, CCT4, H2AJ, SAP18, CCRL2, PHF5A, ANTKMT, SLC25A3, DHFR, ECHS1, EIPR1, DERA, KIAA1328, TXNDC12, NDUFB2, METRN, MT1X, HOMER1, GSKIP, CD99, BANF1, PSME1, IGBP1, VAMP8, RAC1, RBM42, CNN2, CHMP5, CSK, THAP11, ZFAND2A, MTX1, TEX264, TMEM109, MCTS1, ING3, COMMD8, STMN1, LAGE3, CADM1, FHL2, MANF, PSMB6, NDUFA5, SSU72, NUBP2, EXOSC5, CAPZB, COX5B, CACYBP, NUSAP1, EMP3, APH1A, SEC61G, SPATS2L, SLC41A3, CCDC167, AP3S1, PFDN6, PKM, POLR1H, HIPK4, UBE2D2, ISY1, NRM, TMEM179B, GET3, CCL28, PAIP2, HOXB4, MSANTD3, NTPCR, NCBP2AS2, ABRACL, BOLA3, RFC5, NOP10, PRDX2, TXNL4A, POLR2L, DDAH2, TMEM9B, ARPC3, PEX13, PITPNA, GMPR2, FABP5, CASP4, LSM3, RAB2A, PPM1G, PAFAH1B3, PLEKHJ1, LSM2, DMAC1, CPOX, ENO1, RAB33A, SNX17, ENSA, PYCARD, TUBB3, CD7, CCT6A, IFI30, GPX7, FXN, POMP, ZNF487, H4C2, JOSD2, GPSM3, RTRAF, GSTK1, TPI1, RNASEH2C, SUMO2, GGACT, VAMP5, SEC11C, POLR2H, NUDT18, LAMB3, PNP, FKBP8, HTATIP2, DEPDC1B, PSMD14, LGALS1, CTNNBL1, CDC42, EIF2S2, GSDMD, NEXN, DHRS4L2, CINP, DHPS, STK16, CCNI, UCHL5, VDAC1, POLR3GL, TRAPPC6A, PGAM1, HCK, CAMLG, SLC1A5, COA6, ATP5MJ, ARHGDIB, DTYMK, NDUFA6, ACTG1, ANP32A, PCK2, RAB4A, TFB2M, LAMTOR2, HMGA1, SSR4, MIF, XRCC5, ANXA5, SURF1, WDR83OS, LY6E, ATP5MC3, PPID, PDCD6, NEDD8, APRT, VMAC, RFC4, CCDC32, PPDPF, STARD3NL, ACYP1, KLHDC7B, IFI35, MOSPD3, UQCR10, TMCO1, COX7A2L, UBE2L3, THOC7, NDUFA1, RHOC, NHP2, CAMTA1, CIAO2A, CDCA7L, FIS1, LSM1, PPP1R7, ALDOA, TKFC, PRDX5, MIS18A, ATXN10, BUD31, IFT22, HIRIP3, ZWINT, CD3D, TNIP2, GIPC1, IL32, IAH1, OST4, CCNB1, VMA21, ATP5PB, PIH1D1, ATRAID, POLR2E, MTRES1, PHAX, HNRNPF, COA8, MCM4, SRI, TMEM134, CIZ1, MAD2L2, COPE, ECH1, SSBP1, TLE5, NDUFB7, ARF5, ARFGAP3, CRIP1, NDUFB4, LMAN2L, SEPTIN1, MDH2, ZNF511, SEC61B, CXCR3, MRTO4, GTF3C6, BRCA2, CLU, PUF60, TMEM126B, GEMIN7, VRK1, VCF1, MIF4GD, NDUFB8, ACD, SKA3, RNF5, GMPS, CCT7, FKBP2, SEC11A, CNP, PMF1, UFC1, ZCCHC17, PHPT1, TUBB, CBR1, TMEM79, HOXB2, LAPTM5, BAD, COX6A1, GRHPR, PSMF1, GLRX, ORC6, USB1, HSBP1, IRF7, GSTO1, NUDT5, DPY30, POLR3G, HENMT1, PCGF6, CCNB1IP1, ZCCHC18, AARS1, H1-5, BRK1, PSMB3, PBDC1, RNF187, COX5A, CSTB, MPI, ANAPC11, CTNNBIP1, CHMP4B, TIMM13, YWHAB, KCTD6, ISOC1, NCAPG, RPUSD3, RBM3, SEPHS2, SH3GLB2, SH2D3C, SMIM19, MCM7, TRIM69, ZNF622, TSTD1, CDK2AP1, TAF6, ROMO1, NUDCD2, CLTB, CCNB2, NDUFA10, EXOC1, CENPK, RTN3, TADA3, SLC25A1, AKIP1, F8A1, TXLNA, NUCB1, GIMAP4, CCDC85B, SDHB, CUTC, RTF2, TMX1, GMDS, UCP2, CISD3, GINS2, NF2, GPI, DNAJC9, RAN, NAA10, TRAPPC3, PSMC1, CCDC25, DENND2D, ATIC, CHAF1A, PRKRIP1, TRIAP1, HLTF, CENPN, COX8A, TMED2, TRADD, WBP2, PHB2, DUSP23, SOD1, HPRT1, EMC6, PFN1, PCBP1, USP5, CHCHD2, CFL1, KHK, BRI3, SNAP29, FBXO5, ZMAT5, COMMD4, POLR1D, MGMT, OAS1, PCIF1, TM9SF2, HDGFL2, COX10, POLR2J, ARB2A, MPND, NDUFA13, TTC1, CDCA4, PSMC4, COMMD7, SMC2, DHCR24, TMEM147, OLA1, DTNBP1, UQCRC2, UQCRC1, TYMS, TMA7, IFITM2, ATP5MK, PSMB9, CCDC86, PCBD1, NME1, LSM10, DEXI, PSMA6, PRAF2, DAD1, H2AC20, SYF2, ANXA2R, TMEM256, POLDIP2, RAB7A, PSMG2, POMZP3, MYL6, PSMD8, TKT, HMGN3, MPC2, GABARAP, FEN1, ARPC5, CDK2AP2, AP1S2, SRA1, PEPD, HDDC3, SELENOH, ATP5F1E, SELENOT, TIMM10, PYURF, MCM5, SF3B5, COMMD5, TSPO, REEP3, DPP3, MPST, SNX18, HNRNPAB, EIF3I, ZNF836, ZNHIT3, TFDP1, TUBA1B, MPG, CCDC59, MAGED2, PPIB, CCDC124, ARL3, SRSF9, CLEC12A, TBCA, SELENOW, NDUFA3, HNRNPDL, AKR1B1, NUTF2, NFYB, ATP6V0E1, UCHL3, PLGRKT, ISOC2, ENDOV, KRTCAP2, PPP6R2, ELOF1, ILK, STK32C, FLOT1, UBE2L6, YEATS4, ACP1, NMI, DCTPP1, ACAA2, DPM3, COTL1, RBBP8, YIPF1, PTTG1, RRP36, RUVBL2, ECT2, ETHE1, FRG1, DTD1, NQO1, MAD1L1, PPIH, MED16, TAF10, SMARCB1, UBL5, RNASEK, BNIP1, CD3E, SIVA1, GFUS, LOC102724023, MEI1, TK1, NDUFB3, NUP37, PDE6D, HAUS1, SLC29A1, S100A6, NTAN1, ATP5MC1, TXN, SPC25, NAALADL1, POLR2I, DBNL, QPRT, SERF2, PEX2, LAMTOR4, CDC25A, PPIE, DNMT1, URM1, SNX15, FAAP20, POLE4, SDHD, PSMD9, NDUFA9, CHCHD1, CNPY3, HLA-DMA, BLOC1S1, GNGT2, CENPF, CHCHD10, ORAI1, GTF3A, ACAT2, TALDO1, HSD17B10, PLAAT3, HAT1, SH3BGRL, NDUFC2, AIFM1, HMGN4, MICOS10

Column: DataSheet2.xlsx-Module_2-gene_short_name
Genes (1221): GEMIN2, ARL15, NICN1, NSUN6, ST7L, SIN3A, DNM2, HERPUD2, ADGRE5, PRR14, HNRNPA3, DNAJC14, AKIRIN1, ENC1, COQ10B, SYNC, RNASEH2B, PLCB2, CRIPT, TSEN15, KLRK1, ABCB6, PPP3CA, FASN, PPM1M, RFX7, KMT2E, SLTM, USPL1, LASP1, NADSYN1, XPOT, IMMT, BTG3, ZNF394, PHKG2, ISG20L2, CALU, GTPBP4, AARSD1, CPLANE1, GMFB, ATG16L2, ADAP1, TRABD, SRF, ZNF699, TPR, SLC1A4, H2BC21, NBEAL2, RMND1, ABI1, B3GALNT2, ISL2, SETD5, AAGAB, GNA13, DLD, SLC35A3, GPR107, ARL5C, SPPL2A, MED15, NFKBIB, PTPRM, ACTR2, ERF, RNPS1, RYBP, MMAA, ZNF598, DHX9, CAAP1, BTN2A2, AP1S3, FAM120A, STK11IP, EIF4A1, LPP, FBXW7, ARHGAP11A, UBE2I, RBBP6, RBP5, ANKS1B, RSBN1L, RORA, USP49, MBP, INO80B, ABRAXAS2, CYRIA, ATG2A, ADCY1, FAM13B, GCC1, TMEM62, CEP44, ECPAS, FUS, SCRIB, LUZP1, CYTH4, TNK2, PSTK, GPR68, CCDC144A, SAR1A, PPP1R15B, IYD, MBOAT2, PIBF1, CCNH, PNPLA2, CLK1, GBP4, DNAJC3, TM2D1, PPP1R12A, DIABLO, CCDC14, HERC6, ATF7IP, SRP68, TMEM161B, NFATC2, PRKAB2, DYNC1I2, MAP1B, MLKL, CSNK2A2, PAPOLA, CMIP, RETSAT, TOP2A, MCTP2, EHD4, BRPF1, PPM1D, CRTAM, MAP2K7, CCDC9, GBP5, TSPAN17, RRBP1, PLD1, GRB2, STK17A, TOX4, AMMECR1, RGL2, UHMK1, HJURP, BICDL1, H2AC16, RNF169, TANGO2, EML4, R3HCC1L, TLE4, NDUFAF5, CHST12, WASHC5, GALNT7, SLC25A46, CTSB, SLAMF6, TET3, DDX19B, BZW1, TCEA1, ARHGEF9, ABCF3, GPR137, IRGQ, ADAT2, PF4, ACTR10, RPTOR, PLEKHG2, TNPO3, DNAJB6, RUNX1, JMJD6, ADAM17, KMT5C, ATAD2, SMG7, IFIH1, TCF20, ZBTB1, AUTS2, MED14, SAT1, MPPE1, GOLGA8O, INPP5K, SAMD9L, BTBD1, HYCC1, SRXN1, PDXDC1, MIER1, RSRP1, DDX27, GPD2, CCDC88C, ZWILCH, SNX21, CAST, PAM, IFRD1, KMT5A, TRIM22, MTG1, TNFRSF14, FOXK1, TCTN3, DNAJB4, KDM5C, THOC5, CBX6, GUCD1, EMB, ASL, RNF19A, KPNA2, CTNNB1, TTN, PAQR3, PPP1R10, ITGA4, FYCO1, HADHB, CCR1, ALKBH6, ASNS, WBP1L, SFRP1, CYTH3, SPATS2, PIK3R1, RTN4IP1, RBM14, MAT2A, IKZF3, CBR4, PBX3, NCOR1, COA1, PIAS4, PIGS, METTL13, GSS, H3C1, BSDC1, CDC14A, SEC23IP, OPHN1, NDEL1, C2CD3, SEC24D, CRADD, HELZ, AK9, RUNX3, PTK6, SIK1, LNX1, ABCB10, SH2D1A, MIDEAS, DNAJB14, CLK2, LDLR, E2F4, TACC1, IBTK, TIPARP, ADCY7, DR1, ANAPC2, EXTL3, EHBP1L1, GPRIN3, BORCS5, DFFA, H2AC4, SERPINB9, NTNG2, PGF, SUSD6, TANK, BCOR, PLEKHB2, UPRT, PARP8, CSE1L, MTF2, TOR1AIP1, REL, ZNF184, GLE1, ITFG1, EGFL8, PAXIP1, ATF6B, SCD, MACF1, CCDC3, RAPGEF2, TGFBRAP1, DNAJA1, ZFC3H1, MYO19, USP28, VIPAS39, AKAP13, DUSP18, RNF115, INCENP, IQGAP2, ANKS3, SLC35E1, SLC2A3, PAN2, DDX24, LSM14A, ZNF831, XPNPEP1, YARS1, YES1, TMF1, PPP2R5C, RAB11FIP1, IFNLR1, CTR9, NCKAP1L, RAB29, FIP1L1, TENT2, BRD8, CHD1, WHR1, VRK3, SASS6, ZFP36L1, PLCH2, CPD, TMEM266, NOP58, FAM168A, ZNF791, TTC7A, UBE2O, NR4A2, ARAP2, FOXO3, PXN, GPR18, BARD1, DDX21, VHL, ARFGAP2, GK5, UBXN7, PRKCB, LPCAT1, SPTAN1, PDE4D, SYNE2, PI4K2B, H4C16, GREB1L, PNN, DMWD, IFT172, RUSC1, PHTF1, SLC20A2, INPPL1, NOTCH2NLA, NSMAF, PSME3, DNPEP, IDH3A, NIN, FLII, SLC35D1, PRSS53, GPCPD1, EMD, EZH2, MTRR, THRAP3, ARPC1A, TMEM74B, SMC6, BRD7, CD38, ZNF217, GIT1, UBE4B, DMAP1, GALNS, TSC22D2, NFAT5, DDX60L, PPP1R37, CMTM6, TRAFD1, CARM1, SCAMP1, MAPK1, ATF4, ZBTB35, RANBP2, DHDDS, PNKP, HEXA, OTOF, IDI1, DOCK2, MIDN, TRAPPC10, PTCD1, DBR1, DOT1L, DBF4, ANKAR, PARP15, ITGAL, RUNDC1, PLK4, UNG, PDXK, VIPR2, KIF20B, QTMAN, NFKB2, RGS12, SECISBP2L, EIF3A, SPIN4, POU3F1, RTF1, INPP5D, NUP153, ATXN3, VPS13B, BTNL9, GORASP2, DDHD2, PHKA2, NSUN5, TP53BP2, SYAP1, LCORL, NIPA2, RACGAP1, STRAP, ME2, GPR55, ZNF701, GPATCH2, H2BC5, SKIC2, TMEM52, NELFCD, KDM5A, MIER2, PPIP5K1, PPP2R5D, DENND1B, NKRF, CASZ1, NUP188, KANSL1, MMS22L, AMD1, CDK16, YTHDF1, MAP3K9, VPS33A, BMP8B, COQ7, NEU3, TMEM50B, CNOT6L, ERI1, UBA6, ERAP2, NECAP1, CD47, KIF18A, ITM2A, DENND4B, EED, LPGAT1, FAM3C, SSX2IP, H3C3, AKAP8L, SPOPL, MEF2D, SLC41A1, KIF3A, SEC61A1, MSL1, RABGAP1L, PPP1R16B, ZBTB7A, STK26, CAMK2D, RDH13, GNPTAB, SGCE, EOMES, CAPRIN2, NRBP1, FAM193A, RTP5, AGTPBP1, ABR, CARS2, MPHOSPH9, MAEA, DONSON, ELL, SLC16A6, TECPR2, HAUS5, EPS15, KIAA1191, NDST2, GFPT1, BTBD9, SYNGR3, TAOK3, ARHGEF3, CDC7, PIK3CG, MTDH, ZNF385D, CEP295, KPNB1, NPEPL1, CCSAP, BOP1, HMGXB3, MBD3, PPP2R5B, TRIP12, GALNT3, RNF166, ZBTB32, FBXW4, CHD4, INTS6, BRD2, MAP3K10, DTHD1, ANKRD13D, SYNCRIP, AP1G2, KATNIP, KCNK5, FBXL19, CPT1A, HK1, ETF1, NUCLEOLIN, KIFC1, SNX5, MVD, KCTD10, ANXA11, SCFD1, TSPYL2, WRNIP1, PPP4R1, CEP152, SFT2D2, PABIR2, RAI1, TRPC4AP, NIP7, HNRNPUL2, ZCCHC2, CNR2, AZIN1, NBR1, ZBTB39, SMN1, RAB8B, STRIP1, EMSY, ADAM9, DELE1, KLF6, INSIG1, H4C15, TM9SF3, ZAP70, CD84, MXD3, CCNT1, NFKBIZ, KRI1, INPP1, HAVCR2, SUCO, SLC25A42, SRSF2, EPC1, ADAM10, NSF, RBM39, MUS81, GLS, LRRFIP1, POLR2A, RO60, XRN2, TRIM26, RIOK3, CLSTN1, COQ10A, ELL2, CSNK1D, TCF25, IL21R, HNRNPD, CASP2, EID2B, APOBR, ARHGEF26, NANS, SMC1A, PEX19, HAGHL, CASTOR2, EIF3C, CCZ1, CD164, FCGR2B, FHIP2A, PTPN7, RAP1GAP2, ARF4, CDS2, ULK4, BMS1, SLC16A4, RHBDD3, GGCX, INTS4, RNF125, NPIPB15, CEP78, MCF2L2, HSPA9, CLCN3, STX7, EMC1, IRF4, SLC27A1, MSS51, CCDC6, GTPBP2, DHX8, PLEKHD1, CDK17, CRACR2A, SNW1, MPV17L, ZNF600, LAT2, NFS1, SRSF7, SFXN3, DGLUCY, MYLIP, PCNX2, SPTY2D1, GALNT1, VMP1, SURF4, BMI1, DDX3X, APOLD1, TAB1, TMPRSS6, GRIN2C, CCNDBP1, ZDHHC21, CUL3, AHR, DMPK, FOCAD, HELLS, TMEM168, MEMO1, H2BC15, ZNF367, TARS1, CYP51A1, KIN, CALCOCO1, ZNF655, PPP4R2, TSPOAP1, PLK5, H3C10, PIGB, ZBTB43, SLC26A6, RABEP2, ELMO2, TULP3, DHRS7B, VCAM1, RSRC2, PLAGL1, TRAF3, PPP2CA, SPN, DDX6, H2AC8, PNRC2, NDUFAF1, SRCAP, RNF114, OMG, SLC38A9, RAD21, RBM4, H2AC11, HNRNPK, CPSF1, ARID4B, RASGRP1, NAA50, ARHGAP25, PPARA, MOB1A, REEP4, NAMPT, GATAD2A, SIPA1L2, SLFN13, ADPGK, XPO7, EIF4G1, PLEKHA3, SAP30BP, TRIB2, MTCH1, STARD4, STRN4, PLXNA3, ATP2B4, BRIP1, MBNL3, OIP5, MAN1B1, CSNK1G2, PPME1, SYTL3, MGRN1, PDP1, PRAM1, TUBA1A, AOPEP, SMC3, NT5C3A, MFN1, ASCC2, FHOD1, SH3BP2, DDX5, KLHL18, WDR37, SKIL, CTPS1, PARP4, H2AC17, APOL6, EIF1AX, SLF1, ATXN1, ITGAX, KBTBD6, GRK2, PTPN4, ARHGAP33, TIPE1, LCP2, PRC1, HECTD3, MEX3C, BICD2, HELB, CAPRIN1, HNRNPH1, DDX46, PPTC7, CLPX, TERF2IP, TRAM2, RAD18, TNFRSF9, ATP13A2, TRAF5, ZNF839, ZNF76, SLC25A25, MACROH2A1, UBN1, MOB1B, LYST, SNX30, TSG101, ARGLU1, PPP2R5A, HP1BP3, SBF2, SMC4, BLM, OXSR1, HDAC6, EFCAB14, PMS1, AKNA, ITGAD, PREX1, METAP1, WDR74, DPF2, DGKZ, ARMCX3, PANK3, SYNJ1, ATP6V1A, BAG4, TYRO3, ACAP3, USP4, CAPZA1, USP15, NSD1, ARSD, BACH1, MAP3K20, LIMK1, FNBP1, PPM1A, STIM1, WNK1, TAOK2, CIAPIN1, CYB5R4, HNRNPC, NRDC, STX12, JAK1, ABCA2, USP25, CD101, PHF1, ZNRF2, FOXO4, HMX3, LPXN, DDX23, SP3, DBN1, CDC5L, ARNT, ZFYVE19, PLEKHM2, SIRT6, C2CD2L, RMC1, SLC46A3, GALNT10, MLLT11, ARHGAP9, GPHRA, FRA10AC1, ZC3H13, NAPEPLD, TMTC4, USP1, SS18, FCHO2, ODF2L, SOS1, PML, PTPN2, KLRC2, BMAL1, SLC30A1, TMEM265, KLF2, MMUT, QSER1, SLC38A2, DFFB, SSH1, FYN, CYFIP2, PIEZO1, HIPK1, ABCB1, KRAS, OSBPL7, ZEB2, PWP2, TRAPPC2, YY1AP1, PLCD1, IFNAR2, NOD2, ORC1, AGK, RNF31, SLC20A1, NOTCH2, CS, JOSD1, SLC7A11, PDCD4, PELI1, PLCG2, DIAPH1, LTB4R, H2BC11, HNRNPUL1, SCAP, SS18L1, HNRNPA2B1, TXNDC11, ASTL, PWWP2B, SRSF5, TCOF1, PDSS1, TBK1, IDS, ARHGAP30, SCAI, SLC44A2, NPIPB11, MAPK9, PTBP3, MAB21L3, RFC1, TRAF4, SLC47A1, RGPD5, ODR4, ZNF410, PRKDC, THNSL1, SLC71A2, TBC1D31, LNPK, GIPR, FTO, PPAT, GATD3, KIFC2, DPP7, TMEM107, ITPRIP, SLC9A6, ACOX1, MAP4, TTF2, MBIP, ARHGAP32, FBXO44, ACAP1, USP22, ALG1, HSPA13, FMNL1, EZR, NPIPA1, NCOA1, ATP6AP2, GGA2, RNF11, MTPAP, SYNE1, XPO1, LRP8, COPA, VPS26C, PRIM2, SIAH2, PPM1L, RCHY1, SMAGP, SLC25A12, SLFN11, RFWD3, YAF2, WDFY1, DYRK1A, PIAS3, RNF213, ST6GAL1, TMEM165, MYH9, CELSR3, TGFBR1, EFTUD2, BPNT2, MCL1, LSS, CCDC69, TSC22D1, RCN2, ZC3H12A, RABL2B, POLA1, SPAG9, APOBEC3D, STARD9, HIC1, MC1R, SRRT, ETNK1, CHERP, PPFIA3, NAPB, CYB561D1, GAB3, CDHR3, ABCF1, WAC, VPS39, BRD1, TRERF1, SIPA1, NFYA, FBXO34, USP36, BICRAL, DCAF5, HAUS7, GPS2, SBK1, IL12A, ZFAND3, SYTL2, IGF2R, GSE1, STAT4, RAD1, EIF4ENIF1, TCF12, NUP54, NR3C1, SLC4A8, KCNAB2, NOMO3, LMBRD1, USF3, PRKCE, TERF1, ZNF518A, ELAC2, TATDN3, GMIP, TAF5L, SNX20, SIGIRR, STAT3, SAMD4B, SNX4, SLC38A1, NAF1, ST6GALNAC3, NNT, ZFAND5, PRKX, ARHGEF6, CUL4A, LIMD1, RBM44, HNRNPH3, MYO1G, ARID1A, CAPN12, PTPN22, CDC25B, GCLC, TMEM127, PRKCH, PNPLA8, ATP2A3, SERTAD2, TAF13, KIF1C, VCAN, CEP128, INTS13, UBE2Z, PLEC, POLB, TSHZ1, RBM23, NLRP3, HTT, ADD1, NIPSNAP3A, AKT2, TRPM2, MAFG, NACC1, STAMBPL1, SIRT7, CTDP1, PDE1B, GPM6B, UBL3, CCNK, CEMIP2, UBXN2A, HSPD1, GAK, PRKCD, NAB2, TPM4, TRAF1, SRGAP2B, MKNK2, GPR171, LRP10, SLC16A1, NUP42, CENPE, MR1, HDAC8, CDK11A, ASXL1, ZFAND6, DUS3L, IRF1, VPS37B, ZNF335, TIRAP, CRYBG1, EIF4E3, HEATR9, GZF1, P2RY8, PPOX, APOL2, SLC35G2, SPATA13, ARHGEF7, HYPK, FAM53C, CCDC93, MYNN, MCOLN2, ATMIN, NBPF12, CDV3, NAA40, HES4, MAMDC4, TAP2, RELCH, ZMAT3, RAB35, CBLB, GLT1D1, FZR1, RAP1B, DIS3L, SKP1, EIF4G2, SMARCA2, SQLE, MED13, WDTC1, RAD9A, TRA2A, SRRM1, DYNC1H1, ACSF3, NEK7, MAPKAPK2, CCNL1, SEC61A2, CTBP1, LENG9, IK, FBXO7, CD5, RIOX2, GOLGA2, RAB2B, ANKRD23, GFM2, MYO1F, PTPRC, ST8SIA1, UBE2D3, NCBP3, GOLM2, NFATC3, EWSR1, PRMT9, SRPRB

Column: DataSheet2.xlsx-Module_3-gene_short_name
Genes (779): PRCD, AMIGO1, NELL2, IL17RA, CBX5, THRA, ZNF551, MTUS1, ZNF273, RCAN3, SETD1B, CCND2, PHYHD1, TLK1, SUSD4, EEIG1, PCMTD2, CREG1, ICOSLG, CCDC157, CALHM6, USP44, PABIR1, CR2, ZNF230, SYDE2, ZBTB20, WDR90, CTHRC1, MLLT3, ZNF563, USP9Y, MCF2L, TXK, ABCB11, NBPF20, IL16, ACTN1, VIM, ESF1, CASP6, TMEM263, BCL11B, KCNQ5, SNED1, SREK1IP1, KRT73, PGAP1, PAGE5, FILIP1L, SPEG, ADPRM, SEPTIN6, TMEM63A, ZNF586, DISC1, MYD88, SLC18B1, PMEPA1, ARHGEF35, MMD, GPR173, RGMB, MAP10, BEX4, TRMT5, RAPGEF6, PDE9A, H3-5, KRABD1, ALDH7A1, ACSL6, PLPP7, RBM20, PDHX, FNIP2, SLC40A1, FXYD5, ZNF253, NRIP1, SATB1, ANKRD31, SLC36A4, FYTTD1, PLP2, TAFA1, CRELD2, SEC62, SNX9, TAMALIN, PEX6, BEND5, NREP, ZNF268, IFNGR2, THEM4, LRRN2, CD55, ZNF792, MORC2, TCF7, TSHZ2, VTA1, SOX4, SALL2, EPHX2, ALG10B, ABRAXAS1, IL7R, MGAT5, YBX2, PAWR, FRMD6, DUSP6, NAP1L3, VPS13A, CNGB3, TSGA10, COL9A2, SC5D, LZTS3, PLXNA4, PSMD2, EVI2A, CKAP4, DARS1, AFAP1, MKRN3, ZFP57, GPA33, GLIS3, VIPR1, SCAMP4, APBB1, ZNF24, JRK, MPP7, NBL1, PLEKHG4, ZNF525, KCNH2, LEPROTL1, LDLRAP1, CDH23, ZSCAN18, UBASH3B, EFNA1, IMMP2L, SCGB3A1, KDSR, ZNF677, SMAP2, SLC15A2, FCMR, WDR89, LRRC7, OR2A25, CCDC15, SPICE1, ZFYVE9, ZNF208, GINM1, SPDYE1, MAN1C1, ACVR1C, RBM11, TMOD2, SPATA32, ARHGEF5, PDE8A, DGKA, DPYSL4, SERBP1, EFCAB13, ZNF559, NEBL, OXLD1, STRBP, ZNF667, ZNF768, TPST1, G3BP2, CDC50B, CFAP299, ABLIM1, ITGA6, ZNF516, WNT7A, SYNJ2, TCAF2, NBPF15, CD44, TRAK2, SDK2, RHBDD1, SCUBE3, RANBP6, ANKRD27, PLCL1, S1PR2, GIMAP6, NAT9, MOB3A, SEMA3A, INSR, SERINC5, SESN3, FIGNL1, ZNF502, ZNF711, TMEM238, BTBD3, STRC, RFLNB, C4BPB, ARCN1, GPR82, HIC2, SNTG2, ITPKB, TNFRSF10D, CUBN, ZNF766, THOC6, ICAM2, FEZ2, NDFIP1, ALOXE3, MSMO1, ZNF486, PTPRK, CYGB, P3H1, DENND5A, ZNF891, NMUR1, LGMN, CLSTN3, STX17, TRMT10B, FAM169A, UMPS, ZNF43, CLIC6, MYH11, DHRS3, TLE2, SSB, FZD3, KBTBD11, THUMPD3, WWC2, ISM1, SORBS3, RNF212, RHPN1, CAMK4, ITIH2, SETD6, TTC24, ANKRD26, VASH1, ST6GALNAC1, UXS1, FAM120C, ABO, SNAPC1, PPT1, CFAP36, SOCS3, CNST, UBAC2, LTB, EDAR, AKT3, SH3BGRL2, LRP6, ALDH9A1, MTERF4, ZNF69, ZNF549, PRMT2, INF2, ZNF135, PLD6, ZNF805, CPQ, PLAC8, OTUD7A, SNN, COQ2, UTP3, KRT72, TESK2, SF1, NAA16, RRP15, SGTB, ZKSCAN4, NOP16, TMEM106B, IGF1R, ZNF550, NUDCD3, ZSWIM8, SCRN1, CNPY4, TSPYL1, ZFP62, SERPINE2, IGF2BP2, COL11A2, CMTM8, GPC2, RDH11, TIGD1, STOX1, ANKRD18A, DCPS, PATJ, EPHA1, SLC8B1, LYRM2, ZYG11B, PABPC1, ZNF121, ALKBH2, BCL7A, SH3RF3, SLC26A11, NPAS2, UBE2B, GGT7, SPINT2, PLPP6, MEGF6, AGMAT, PDIA5, GKAP1, ST6GALNAC4, ARHGEF10, GNAQ, MIEF1, AIMP1, SHC2, FAM13A, CPAMD8, SNX2, CAPN15, CD28, PIM1, GNL3, BAIAP2, BCAS4, LMTK2, SORL1, ZNF496, MYO10, CHRM3, PGGHG, MORF4L2, ZNF274, TMEM38B, C1QTNF3, PRDM5, AJAP1, RHBDL2, FRK, PCSK6, TMEM71, ZNF721, SFMBT1, TRMO, ARMH1, KLHL3, USP53, NEDD4L, BACH2, ARL8A, NCK2, CYP2A7, GCNT4, SMARCD3, ALPK1, THOC3, STRADB, RPP14, KLF7, CDC37L1, MAP9, SELL, BEX2, FFAR1, ZNF132, ZSWIM7, CASP10, TBL1X, SRGAP1, PHLDB3, CRKL, CYP24A1, KRT2, ZNF716, GFER, CFAP44, MSRB3, CNKSR2, ZNF773, IL6ST, HPGD, BNIP2, TTC34, WDR59, FAM241A, AGBL3, TGIF2, TBXA2R, SUPT3H, ZNF682, CFAP251, CDR2, EML5, BNC2, ZNF737, CSRNP2, NSUN2, IFT140, GCC2, PIM2, KLHL5, YPEL2, POLH, RMND5B, ZNF497, TNFRSF25, FOXP1, RRS1, FKBP5, DIXDC1, DCHS1, ZNF567, HABP4, OXNAD1, ZNF165, GNA11, COL18A1, TAF4B, ZNF200, CFAP97D2, PROCR, ZNF518B, RUNX2, NFATC1, ACVR1B, SMN2, ROBO1, ZNF107, FLT3LG, PLEKHO2, ZNF14, SPOCK2, RIC3, BOD1, CDC14B, RFC2, TCTN1, RNF157, MAGI3, LINS1, PDZD2, JAKMIP2, FCGBP, GSTM2, ELP6, CREBL2, NEXMIF, SWT1, DPEP2, TMEM156, TMEM123, GALNT2, KIF16B, S1PR1, ENOSF1, TTC3, CSTF2T, KCNJ12, TFAP4, SEC14L2, KIAA0513, ZNF714, RASA4, LDLRAD4, OGFR, FSIP2, AGPAT5, PAICS, KANK1, FBLN2, UTY, GAL3ST4, DHX58, MIMS2, MGAT4A, LCLAT1, ZNF134, ZIK1, PLEKHG5, COQ8A, EPS15L1, TOP1MT, METTL21A, OVGP1, PROSER2, NFIC, PAG1, CFAP97, STT3A, TOB1, FAM153A, SLCO4C1, SSBP2, REXO4, EDA, MUC20, SHF, CCR7, SLC2A9, VSIG1, ICE2, USP51, CACHD1, NBEA, DNAH6, ZNF101, MZF1, DACT1, FHL1, TTC32, PTPDC1, RHPN2, AMER1, MXRA8, HKDC1, CD248, ZNF10, ZNF91, RIN1, ZBED3, DYNLT1, LEF1, ZEB1, ECI2, NR3C2, PBXIP1, FSBP, PASK, EGLN3, ARHGAP5, LRRN3, NUP93, TXNIP, ZC3H6, DUSP16, AKAP7, PABPC4, TRIM16, SLC22A17, XPA, CCDC174, KIAA1958, FNTA, UBE2E2, MKRN1, ZBTB24, PNPLA3, CD24, KLHL6, LIG1, ITGA5, TTC28, BAG1, COL27A1, SCML1, GIMAP5, OSBPL10, ZNF614, CNOT7, TYROBP, ACSS2, CXXC5, LIN7C, TBC1D16, PGM2, ILRUN, ADPRS, LYRM9, TTC31, ZNF154, MIPOL1, ZNF506, ADAMTS10, MAML2, DHX32, ATG9B, ACVR2B, TTYH1, TRABD2A, DENND6B, DEAF1, TCP11L2, FCER1G, GPR132, DAAM1, NUP62CL, TRMT10C, BMERB1, ARRDC4, LARS1, ZNF577, PRXL2A, NAP1L1, OBSCN, FAM117B, SARAF, AP3D1, ZSCAN32, LRATD2, ZNF662, TGFBR2, LYPD3, ACP6, CCDC57, KCNQ1, DRC8, ZSCAN30, DSG2, CHMP7, CDKN1B, GPR160, SLC7A6, ZNF254, KLHL9, PRAG1, SINHCAF, HRH2, ATP6AP1, MAML3, FAM171A1, METTL18, CLDND2, SLC25A27, LONRF3, PRKCA, SPDYA, ZNF776, FASTKD2, MPHOSPH10, MAK16, CALML6, FMN1, CFL2, DIP2B, TESPA1, IFNAR1, DSC1, CD79A, TRAF3IP2, NBPF11, CYP4V2, AKTIP, SFXN1, ASPNAT, ABCG1, DDX18, ADGRL1, ZSWIM1, TMEM220, CLEC16A, IRS2, PYGO2, TMEM14C, ARL14EP, IL23A, ZNF483, MME, GPRASP1, GABBR1, HSBP1L1, PTK7, AZIN2, SMCR8, ZNF844, DTWD1, GNG7, CTSF, COG3, EIF4B, GPR155, CAMSAP2, DSEL, WRN, CYTIP, TSPAN4, IMPA1, AXIN2, TSPYL4, RIOX1, IGSF9B, CLMP, ZNF557, ARRDC2, IFIT5, ZFHX3, RALGPS2, FOXO1, RBM15B, IGSF10, ZNF302, SYCE2, MRC2, SYPL1, PICK1, RASSF3, NUCB2, PRKN, METAP1D, CARMIL1, PIGM, PHGDH, JAML, PIK3CB, RXYLT1, ZNF717, MLXIP, FLNB, YEATS2, PDE3B, PLXNB1, GPAT3, RNF175, ZCWPW1, ENO2, PELI2, FXR1, PPIG, ZNF639, DOCK7, ADSL, PFN2, RAB3GAP1, SIAE, CDK5R1, GRAP, BIRC7, ITM2C, ASIC1, REV1, RASGEF1B, AP1M1, CUEDC2, SOX12, BAG3, SULT1B1, PKIG, KRT18, RBM43, MPP2, HSF2, DDX3Y, ZNF219, NFKB1, CUX1, SAMD12, PIK3IP1, ZNF441, PER3, HIVEP1, SLC60A1
